Source: Rummagene, which extracts columns of genes from supplementary tables. Genes are given as human symbols even where the study used another organism, and not in the table's order.

Genes (1743): A1BG, A2M, AARS2, AASS, ABCA1, ABCB8, ABCC10, ABCC2, ABCG5, ABHD11, ABL1, ABLIM2, ACAD9, ACADSB, ACAN, ACKR2, ACLY, ACOD1, ACOT11, ACR, ACSBG1, ACSL5, ACTL10, ACTN3, ADA, ADAD1, ADAD2, ADAM15, ADAM17, ADAM2, ADAM32, ADAM33, ADAM8, ADAM9, ADAMDEC1, ADAMTS16, ADAMTSL1, ADAMTSL2, ADAP1, ADCY10, ADGRA3, ADGRD1, ADGRG2, ADGRG3, ADGRG5, ADGRG6, AEBP1, AFAP1, AFAP1L1, AFM, AFTPH, AGGF1, AGPAT2, AGRN, AHSG, AK8, AKAP11, AKAP13, AKAP9, AKNA, ALB, ALDH16A1, ALDH1A3, ALDH3A2, ALDH8A1, ALG14, ALG5, ALPK2, ALPK3, ALPL, AMBN, AMER1, ANAPC4, ANK1, ANKFY1, ANKLE2, ANKMY2, ANKRD11, ANO2, ANO5, ANPEP, ANTXR2, AP3B1, AP3B2, APBB1IP, APEX2, APLF, APMAP, APOA2, APOA5, APOB, APOH, APPL2, ARHGAP15, ARHGAP18, ARHGAP20, ARHGAP21, ARHGAP27, ARHGAP30, ARHGAP31, ARHGAP32, ARHGAP35, ARHGAP36, ARHGEF10, ARHGEF10L, ARHGEF11, ARHGEF12, ARHGEF17, ARHGEF40, ARID4A, ARSA, ARSK, ARVCF, ASB2, ASB9, ASCC2, ASH1L, ASXL1, ASXL2, ATAD5, ATF4, ATF7IP2, ATM, ATP10B, ATP12A, ATP13A2, ATP13A4, ATP4B, ATP6V0D2, ATXN7L1, AUH, AXDND1, B3GLCT, BAG5, BAG6, BAIAP3, BANK1, BANP, BBS10, BBS9, BCAM, BCAN, BCAR3, BCAT1, BCCIP, BCL2L15, BCL9, BCL9L, BCLAF3, BCO1, BCO2, BCOR, BCR, BDKRB2, BDP1, BIN2, BIRC3, BLTP3B, BMAL2, BMP15, BMP6, BNIP5, BOC, BPI, BRAP, BRD7, BRME1, BRWD3, BSN, BTD, BTNL9, BUB1, BUB1B, C10orf71, C10orf90, C16orf54, C18orf54, C1GALT1, C1QTNF2, C1orf116, C1orf141, C1orf74, C2CD3, C5orf34, C6orf58, C7, C8orf34, C8orf74, CA12, CABCOCO1, CABIN1, CABYR, CACNA1E, CACNG5, CAD, CALCR, CALHM2, CALHM6, CANX, CAPN10, CARS1, CASKIN2, CASP8AP2, CASS4, CATSPER3, CATSPER4, CBLN3, CC2D2A, CCDC110, CCDC112, CCDC138, CCDC141, CCDC146, CCDC157, CCDC158, CCDC160, CCDC175, CCDC178, CCDC191, CCDC30, CCDC40, CCDC51, CCDC59, CCDC66, CCDC73, CCDC78, CCDC81, CCDC82, CCDC83, CCDC85A, CCDC88A, CCDC88B, CCDC88C, CCL1, CCL25, CCP110, CCR10, CCR5, CCR8, CCSAP, CCSER2, CD101, CD109, CD151, CD163, CD19, CD22, CD244, CD2AP, CD3D, CD48, CD6, CD74, CD79B, CD82, CD83, CD84, CDADC1, CDC42BPB, CDC45, CDCA3, CDCP1, CDH1, CDH12, CDH19, CDH20, CDH4, CDHR1, CDHR4, CDK18, CDON, CDT1, CEBPZ, CENPC, CENPE, CENPQ, CEP104, CEP128, CEP162, CEP164, CEP250, CEP290, CEP44, CEP57L1, CEP63, CEP68, CEP70, CERK, CERS4, CERS5, CFAP126, CFAP20DC, CFAP251, CFAP276, CFAP43, CFAP65, CFAP97, CFI, CFP, CFTR, CHAF1A, CHCHD6, CHDH, CHRDL2, CHRND, CHST10, CHST15, CHTF18, CHUK, CIART, CIC, CIITA, CIPC, CIZ1, CKAP2L, CLASP2, CLCA1, CLDN15, CLDN18, CLEC16A, CLEC1B, CLEC4D, CLGN, CLHC1, CLIP1, CLK1, CLMN, CLNK, CMBL, CNGA4, CNOT12, CNST, CNTLN, CNTNAP4, CNTRL, COG5, COIL, COL10A1, COL14A1, COL15A1, COL17A1, COL22A1, COL27A1, COL4A1, COL4A4, COL4A5, COL4A6, COL6A6, COL7A1, COL8A1, COL9A3, COPG1, COQ2, CORIN, COX15, CP, CPA1, CPA6, CPAP, CPD, CPED1, CPM, CPQ, CPS1, CPT1C, CPT2, CPVL, CRAMP1, CREB3, CREB3L4, CRPPA, CRTC3, CRYBG2, CSF1, CSF1R, CSF2, CSF3R, CSRP1, CST7, CTBP2, CTC1, CTCFL, CTSA, CTSO, CTSW, CTU2, CUBN, CUL1, CUL7, CUL9, CX3CR1, CXCL16, CXCR3, CYP17A1, CYP1A1, CYP1B1, CYP27A1, CYP27B1, CYP4V2, DACT1, DACT2, DARS2, DBF4, DBX1, DCHS1, DCHS2, DCLRE1A, DCLRE1C, DCP2, DCSTAMP, DCT, DDIAS, DDIT4L, DDR2, DDX10, DENND2D, DEPDC1, DEPDC5, DFFB, DGKE, DGKH, DHRS1, DHX32, DHX34, DHX37, DIPK1C, DIS3, DLEC1, DLK2, DMBT1, DMRT1, DMXL1, DNA2, DNAAF1, DNAAF5, DNAAF8, DNAJC1, DNASE1L3, DNMBP, DNTT, DOCK1, DOK1, DOK7, DOP1A, DOP1B, DPH1, DPH2, DPP7, DRC11, DRC2, DRC7, DRD3, DSC2, DSC3, DSG2, DSG3, DSN1, DTHD1, DUS2, DUSP11, DYNC2I2, E2F7, E2F8, ECI1, ECM1, ECM2, ECT2, EDEM3, EFCAB5, EFCAB6, EFHB, EHBP1L1, EHF, EIF2A, EIF2AK3, EIF2AK4, EIF4EBP1, EIF4H, EIF5B, EIPR1, ELAC2, ELP2, EMB, EMILIN2, ENPP3, ENTR1, ENTREP2, EP300, EPAS1, EPB41L5, EPB42, EPCAM, EPG5, EPGN, EPHX2, EPS15, EPS8L3, ERCC6, ERCC6L, ERI2, ERICH3, ERMARD, ERN2, ERO1B, ERP27, ESCO1, ESR1, ESYT1, ETAA1, EVC2, EXD1, EXOSC7, F10, F11R, F13A1, F2, F2R, F2RL1, F5, F8, F9, FAAH, FADS2, FAM124B, FAM131C, FAM135A, FAM13A, FAM149B1, FAM151A, FAM161A, FAM171A2, FAM185A, FAM194C, FAM227A, FAN1, FANCA, FAR1, FAR2, FASN, FAT4, FBH1, FBXO25, FBXO34, FBXO43, FBXO6, FBXW9, FCMR, FGD3, FGD4, FGD6, FGFRL1, FGG, FGR, FH, FHAD1, FHOD1, FIBCD1, FIRRM, FKBP15, FLI1, FLT1, FN3K, FNDC1, FNIP1, FOXN4, FOXRED1, FRAS1, FREM1, FREM2, FRK, FRMD3, FRMD8, FSAF1, FSD2, FSIP1, G2E3, GAB3, GAK, GAL, GALC, GALNT15, GANC, GARIN2, GAS2L1, GAS2L3, GBA2, GBF1, GC, GCC2, GCM2, GEMIN5, GEN1, GGCX, GIT2, GK5, GLB1, GLCCI1, GLDN, GLMP, GM2A, GNL3, GOLGA1, GOLGA3, GOLGA4, GOLGB1, GOLIM4, GOLPH3L, GOPC, GP2, GPALPP1, GPAM, GPAT2, GPATCH3, GPATCH4, GPC1, GPR156, GPR39, GPR55, GPR84, GPRC5A, GPRIN1, GPRIN3, GRAMD1A, GRAMD1B, GRAMD4, GRHL2, GRIN2A, GSDMD, GSTO2, GSTZ1, GTF3A, GTF3C4, GTF3C6, GTPBP3, GTPBP8, GTSE1, GUCY2C, GZMA, H1-8, H6PD, HABP2, HABP4, HACD3, HAO2, HAPLN1, HARS2, HASPIN, HAUS5, HAUS8, HCK, HDAC5, HEATR3, HEBP2, HECW1, HEG1, HELB, HELQ, HES6, HGFAC, HGS, HIVEP2, HIVEP3, HK3, HMGCL, HMGCR, HOXD1, HPS1, HPS4, HPS5, HR, HROB, HS1BP3, HSD11B1, HSD17B3, HSD17B7, HSDL2, HSH2D, HSPG2, HTT, HUNK, HYLS1, HYOU1, IARS1, IBTK, ICE1, ICE2, IDNK, IDO1, IDO2, IER2, IFIH1, IFNK, IFNLR1, IFT74, IGF2, IGF2R, IGFALS, IGHMBP2, IGSF1, IGSF21, IGSF23, IGSF5, IKBKG, IKZF3, IL12B, IL12RB1, IL1A, IL1RN, IL21, IL21R, IL22RA1, IL22RA2, IL33, IL5RA, IL6, IL7R, IMMP2L, INHA, INHBC, INPP5A, INPP5D, INPP5K, INSYN2A, INTS2, IQCC, IQCN, IQGAP3, IRAK1, IRAK4, IRF2, IRF3, ISG20L2, ISLR2, ITGA2B, ITGAE, ITIH1, ITIH4, ITIH5, ITSN2, JADE3, JAML, JCAD, JMY, KANK1, KANSL3, KAT6A, KATNIP, KCNA1, KCNAB3, KCNMB1, KCNN4, KCNU1, KCNV2, KDM8, KEL, KIAA0586, KIAA1210, KIAA1549, KIAA1614, KIAA1671, KIAA1755, KIF19, KIF24, KIFC2, KIZ, KLC3, KLF1, KLF11, KLHDC7A, KLHL38, KLK6, KMO, KMT2A, KMT2C, KRT84, L3MBTL2, LACTB2, LAG3, LAMA1, LAMA2, LAMA3, LAMA4, LAMC3, LAMP2, LARS1, LBR, LCA5, LCT, LDAH, LDB3, LETM2, LGALS3BP, LHFPL7, LIG1, LIG3, LIG4, LIMCH1, LIMK2, LINS1, LIPC, LIPT2, LMF1, LMNTD1, LMO7, LMTK2, LMTK3, LOXL2, LPCAT1, LPIN1, LPP, LRATD2, LRBA, LRFN2, LRFN4, LRGUK, LRIF1, LRIG3, LRIT1, LRIT2, LRP10, LRP4, LRRC15, LRRC19, LRRC32, LRRC56, LRRC66, LRRC8E, LRRK2, LSS, LTBP1, LTBP2, LTF, LTN1, LUZP1, LVRN, LYPD3, LYPD4, LYPLAL1, LYST, MAMDC4, MAML3, MAN2A1, MANEA, MANSC1, MAP3K20, MAP3K4, MAP7D3, MAPDA, MAPK8IP1, MAPT, MARCHF10, MARCO, MARF1, MARK3, MASP2, MAST3, MASTL, MATK, MATN4, MAVS, MBD4, MC2R, MCM3AP, MCMDC2, MDC1, MECR, MEFV, MEGF8, MEOX1, MEP1A, MERTK, MET, METTL24, METTL4, MGLL, MIA3, MICAL1, MIDEAS, MIGA1, MILR1, MIS18BP1, MKI67, MLH3, MLIP, MLPH, MLXIP, MME, MMS19, MOCOS, MOGS, MORN2, MOV10L1, MOXD1, MPDZ, MPHOSPH6, MPHOSPH9, MRAP2, MROH9, MRPL32, MRPL38, MS4A2, MSH2, MST1, MST1R, MSTO1, MTARC2, MTCL1, MTERF2, MTIF2, MTMR11, MTO1, MTRF1, MTRR, MTUS2, MUS81, MVK, MXRA8, MYBBP1A, MYCBPAP, MYDGF, MYLK3, MYO18B, MYO19, MYO9A, MYOC, MYRF, MYT1L, NAA16, NAALAD2, NAF1, NAGK, NAT10, NAV3, NBAS, NBEAL1, NCAPD2, NCAPD3, NCAPG, NCAPG2, NCAPH, NCEH1, NCKAP5, NCOA4, NCOR1, NDRG1, NDUFS3, NECTIN1, NEIL1, NEIL3, NEK4, NEK8, NEMP2, NET1, NFAT5, NFKBID, NFKBIL1, NFXL1, NGLY1, NHSL1, NID2, NISCH, NLRC5, NLRP5, NME8, NMI, NOD1, NOL11, NOM1, NOTCH4, NPAS1, NPAT, NPFFR2, NPHP1, NPHP4, NPHS1, NR0B2, NR1H3, NRDE2, NRIP1, NRROS, NSD1, NSRP1, NT5C, NTN5, NUDCD1, NUDT13, NUDT17, NUDT18, NUP205, NUP210L, NUSAP1, NUTM1, NWD2, NYAP1, OCIAD1, OCRL, ODAD1, OLR1, OMA1, ORC2, ORC3, ORC5, ORC6, OSBP2, OSMR, OSTN, OTOL1, OTUD3, OTUD7B, OVCH2, OXNAD1, OXR1, OXTR, P2RX6, P4HA1, P4HTM, PACS2, PADI1, PADI4, PADI6, PAFAH2, PAICS, PALB2, PALM3, PAPLN, PAPPA, PAPPA2, PAQR8, PARD6B, PARP14, PARP2, PATJ, PBXIP1, PCARE, PCDH12, PCED1B, PCK1, PCK2, PCM1, PDCD1, PDE4DIP, PDXDC1, PDZD2, PDZD8, PDZK1IP1, PECAM1, PEPD, PERM1, PEX1, PFAS, PGLYRP2, PHACTR1, PHACTR2, PHF10, PHF14, PHLDB1, PHLDB2, PHRF1, PIF1, PIGG, PIGO, PIGW, PIGZ, PIK3IP1, PIKFYVE, PINK1, PIP5KL1, PIWIL4, PKD1, PKHD1, PKHD1L1, PKN3, PLA2G10, PLA2G2C, PLA2G4E, PLA2R1, PLAAT1, PLAU, PLB1, PLBD1, PLBD2, PLCB3, PLCE1, PLCZ1, PLEKHA4, PLEKHG2, PLEKHG4, PLEKHH1, PLEKHJ1, PLIN2, PLIN4, PLPP6, PLSCR4, PMEL, PMFBP1, PMS1, PNKP, PNLIP, PNPLA1, PNPLA2, POC1A, POC5, PODN, POLE4, POLI, POLK, POLN, POLR1E, POLR1F, POLR1G, POLRMT, POMT1, POP1, POU2F1, PPARGC1B, PPCDC, PPL, PPOX, PPP1R13B, PPP1R15A, PPP1R15B, PPP1R16A, PPP1R1A, PPP1R21, PPP1R26, PPP1R3A, PPP1R9A, PPP2R5C, PPP6R1, PPP6R3, PPRC1, PPT1, PRDM13, PRDM16, PREPL, PRIMPOL, PRKD1, PRMT2, PRMT2IP, PRMT9, PROS1, PROSER1, PROSER2, PROX2, PRR11, PRR14, PRRC2A, PRRC2C, PRRT3, PRSS23, PRSS36, PRUNE2, PRXL2A, PSD3, PSMD4, PTCH2, PTGDR, PTGR1, PTH2, PTPN22, PTPRC, PTPRF, PTPRN, PTPRQ, PTPRZ1, PUS1, PUS7L, PUSL1, PXMP4, PYGL, PYROXD2, RAB11FIP2, RAB11FIP3, RAB11FIP4, RAB3GAP2, RABL6, RAD18, RAD51D, RADX, RAG1, RALGAPA2, RAPGEF1, RARS1, RASA1, RASAL1, RASGEF1A, RASGEF1C, RASL11A, RASSF4, RASSF6, RASSF7, RB1CC1, RBBP8NL, RBL2, RBM19, RBM28, RBM33, RBM44, RBM48, RBMS2, RCCD1, RCSD1, RDH12, RDH5, REC8, RECK, RELCH, RELT, REM1, RESF1, RETSAT, REV1, REV3L, REXO1, RFC1, RGS16, RGS18, RGS20, RGS22, RGS5, RGS9BP, RHAG, RHBDD1, RIC8A, RIF1, RIMBP2, RIN1, RINL, RITA1, RMDN2, RNASE6, RNASEL, RNF145, RNF151, RNF17, RNF180, RNF215, RNF32, RNF43, RNF6, ROM1, RP1L1, RPAP1, RPGRIP1L, RPP38, RPS6KC1, RREB1, RRP1B, RSF1, RSPH4A, RTL9, RTN4, RTTN, RUBCNL, RUNX3, RWDD2B, RXRA, RXYLT1, S100PBP, S1PR4, SAAL1, SACK1C, SACK1G, SACK1H, SAMD11, SAMSN1, SART1, SASS6, SAXO1, SAXO4, SAXO6, SCAF11, SCARB2, SCARF1, SCEL, SCLY, SCMH1, SCML2, SCN10A, SCN11A, SCN4A, SCN5A, SCRN1, SCRN3, SDC2, SDC4, SDCBP2, SDK1, SEBOX, SEC16A, SECISBP2, SEL1L3, SELL, SENP5, SERPINA5, SERPINC1, SERPINE1, SERPINE3, SERPINF1, SERPING1, SERPINI1, SETD1B, SETD3, SETD7, SETX, SFI1, SFMBT1, SFSWAP, SFTPB, SH2D5, SH3TC1, SH3TC2, SH3YL1, SHARPIN, SHOC1, SHROOM3, SI, SIRT5, SIRT6, SKOR1, SKOR2, SLAMF1, SLAMF6, SLC13A2, SLC13A3, SLC15A1, SLC16A4, SLC16A7, SLC17A1, SLC17A5, SLC18A1, SLC19A1, SLC19A2, SLC20A1, SLC22A16, SLC22A7, SLC23A3, SLC24A1, SLC26A9, SLC27A2, SLC27A6, SLC2A12, SLC35A5, SLC35D4, SLC36A2, SLC37A2, SLC37A3, SLC37A4, SLC38A1, SLC38A10, SLC39A4, SLC39A6, SLC3A1, SLC40A1, SLC41A3, SLC43A2, SLC44A4, SLC51A, SLC7A2, SLC7A6, SLC7A6OS, SLC8B1, SLC9A1, SLCO2A1, SLCO4C1, SLFNL1, SLIT3, SLK, SLX4, SMARCAL1, SMC1B, SMO, SMOC2, SMPDL3B, SMTNL1, SNX8, SOCS3, SORBS3, SOWAHB, SOX30, SPACA1, SPAG17, SPAG5, SPAG8, SPARCL1, SPATA21, SPC25, SPDL1, SPHKAP, SPICE1, SPIDR, SPOCD1, SPP1, SPR, SPTA1, SPTB, SPTY2D1, SRD5A1, SRFBP1, SRGN, SRRD, SSH2, SSR1, ST8SIA1, STAB2, STAC, STAG3, STEAP3, STEAP4, STIL, STIM2, STKLD1, STOX1, STRA6, STRA8, STRN, STRN3, STX18, SUGP1, SULT2B1, SUN2, SUOX, SURF2, SUSD1, SUSD3, SVEP1, SYCP2L, SYDE2, SYNE3, SYNGR4, SYNM, SYNPO2, SYT12, SYT13, SYTL2, SYTL3, SYTL4, SZT2, TACC2, TACC3, TAF1C, TAF2, TANC1, TANGO6, TAP1, TARBP1, TARS2, TASOR, TBATA, TBC1D2, TBC1D22A, TBC1D31, TBC1D5, TBC1D7, TBCD, TBL3, TBX10, TBXT, TCEANC2, TCF25, TCN2, TCOF1, TDP2, TDRD1, TDRD12, TDRD6, TDRD7, TDRD9, TECPR2, TEDC1, TEFM, TEP1, TERF1, TERF2IP, TESK2, TET2, TET3, TEX11, TEX14, TEX35, TEX9, TFF2, TG, TGFBR3, TGM3, THAP12, THBD, THBS2, THEM5, THEMIS2, THSD1, THUMPD2, THY1, TICRR, TIGD5, TIMELESS, TIMP4, TINAGL1, TJAP1, TJP2, TJP3, TKFC, TLE6, TLR2, TLR6, TLR7, TMC5, TMEM106C, TMEM131L, TMEM132A, TMEM171, TMEM174, TMEM182, TMEM190, TMEM205, TMEM219, TMEM245, TMEM26, TMEM45B, TMEM51, TMEM63C, TMEM74B, TMEM86A, TMF1, TMPRSS11A, TMPRSS13, TMPRSS9, TMTC4, TMX3, TNC, TNFAIP2, TNFRSF11A, TNR, TNS1, TOMM34, TONSL, TOP2A, TOP3A, TOPAZ1, TOPBP1, TOR1AIP1, TOR1AIP2, TOX3, TP53, TP53I13, TPD52, TRADD, TRAF2, TRAF3IP3, TRANK1, TREML2, TRIB1, TRIM29, TRIM32, TRIM58, TRIM59, TRIM65, TRIM68, TRMT1, TRMT13, TRPM4, TRPM6, TRPV1, TRPV6, TSC1, TSC22D1, TSC22D2, TSGA10IP, TSHB, TSHZ3, TSNAXIP1, TSPAN3, TSPAN32, TSPAN8, TSPYL2, TSTD2, TTBK2, TTC22, TTC23, TTC27, TTC28, TTC29, TTC3, TTC5, TTC8, TTF1, TTF2, TTI2, TTLL4, TUBGCP2, TUBGCP6, TULP3, TULP4, TWF1, TXNDC2, TXNRD2, TYK2, TYMS, TYROBP, TYW3, UACA, UBA7, UBE2J2, UBE3B, UBE3D, UBXN1, UBXN10, UGGT2, ULK2, UMODL1, UMPS, UNC13D, UNC45A, UNC79, UPRT, URB1, URGCP, UROS, USF3, USP11, USP19, USP42, USP44, UTP20, UTRN, UVSSA, VARS2, VASN, VAV1, VAX2, VCF1, VDR, VEPH1, VEZT, VGF, VIL1, VILL, VIPR1, VIT, VMA12, VPS13C, VPS72, VSIG10L, VWF, WAS, WBP2NL, WBP4, WDFY4, WDR25, WDR27, WDR4, WDR44, WDR54, WDR62, WDR72, WDR73, WDR90, WDR97, WEE2, WFDC2, WHAMM, WIPF2, WNT10B, WRAP53, WRAP73, WRN, XDH, XKR9, XPA, XRCC4, XRCC5, XRRA1, XYLT2, YIPF6, YIPF7, YJU2B, YTHDF3, ZBBX, ZBTB11, ZBTB24, ZBTB35, ZBTB4, ZBTB40, ZBTB48, ZBTB49, ZBTB6, ZC3H12A, ZC3H12B, ZC3H12C, ZC3H3, ZC3H8, ZC3HAV1, ZCCHC8, ZCWPW1, ZDHHC1, ZDHHC24, ZFAND2A, ZFAND3, ZFAND4, ZFHX3, ZFPM1, ZFYVE16, ZFYVE26, ZFYVE9, ZHX3, ZMAT1, ZMYND15, ZNF142, ZNF205, ZNF235, ZNF236, ZNF280D, ZNF292, ZNF316, ZNF318, ZNF32, ZNF335, ZNF358, ZNF398, ZNF407, ZNF451, ZNF467, ZNF473, ZNF516, ZNF518A, ZNF598, ZNF606, ZNF667, ZNF697, ZNF777, ZNF786, ZNF804A, ZNF804B, ZNFX1, ZNRF3, ZPBP, ZPR1, ZSCAN10, ZSCAN25, ZSWIM3, ZSWIM9, ZW10, ZWILCH
Column: mmc10.xlsx-Table_S9-Unnamed_40

Genes (992): A2M, ABCA5, ABHD16B, ABL1, ACAD10, ACAD9, ACADVL, ACBD4, ACD, ACOT6, ACOT8, ACP1, ACP3, ACSF3, ACSL5, ACSS2, ADAD2, ADAM10, ADAM32, ADAMTS12, ADAMTS14, ADAMTS4, ADAMTS9, ADAR, ADAT1, ADCY6, ADGRD1, ADGRE1, ADGRF5, ADGRG2, ADGRG3, ADGRG6, ADGRL4, ADIPOR2, ADNP2, ADPRHL1, ADPRM, AEN, AFM, AGMO, AGRN, AIRE, AK9, AKAP11, AKAP13, AKAP9, ALDH16A1, ALOX5AP, ALPK1, ALPK2, ANAPC1, ANGEL1, ANK1, ANKEF1, ANKLE2, ANKRD12, ANKRD39, ANPEP, AOAH, AP3B2, AP4E1, APLNR, APOB, APOBEC1, AQP11, ARHGAP22, ARHGAP23, ARHGAP27, ARHGAP29, ARHGAP31, ARHGAP35, ARHGEF10, ARHGEF11, ARHGEF26, ASB16, ASB9, ASGR2, ASXL3, ATF4, ATF7IP, ATF7IP2, ATG13, ATG2B, ATG4B, ATIC, ATM, ATP10B, ATP13A4, ATP6V0A2, ATP6V1C2, AURKAIP1, AWAT2, AXIN1, BAZ1B, BBS10, BCL9L, BCLAF3, BCO1, BCOR, BCR, BDP1, BEND7, BEST2, BIN2, BLTP3A, BMS1, BOD1L1, BPI, BRD10, BSN, BSND, BTNL9, C10orf71, C10orf90, C16orf46, C1QTNF6, C1orf116, C1orf198, C20orf96, C2CD3, C4BPA, C4orf46, C5, C5orf15, C6orf163, C6orf58, C8B, C9orf43, CABYR, CACNA1F, CACNA1I, CALD1, CALY, CAMSAP1, CAPRIN2, CARNS1, CASKIN2, CASP8AP2, CASR, CASS4, CASZ1, CATSPERD, CC2D1A, CCDC102A, CCDC107, CCDC110, CCDC14, CCDC154, CCDC191, CCDC80, CCDC82, CCDC88B, CCK, CCN3, CCNK, CCP110, CCR7, CD38, CD48, CDC25B, CDC42BPG, CDC45, CDCA7L, CDH1, CDH17, CDHR2, CDK6, CDON, CENPE, CENPU, CEP120, CEP126, CEP131, CEP164, CEP290, CEP55, CEP63, CERS4, CFAP251, CFAP65, CFAP95, CHAF1B, CHD3, CHD6, CHGB, CHTF18, CIC, CIMAP1B, CIP2A, CIZ1, CKAP2L, CKAP5, CKMT2, CLEC3B, CLEC4F, CLGN, CLRN3, CNGA1, CNGA2, CNGB1, CNOT12, CNTLN, CNTNAP4, CNTRL, COL10A1, COL13A1, COL15A1, COL27A1, COL4A2, COL4A4, COL4A6, COL5A2, COL6A6, COL9A1, COQ3, CPA1, CPB1, CRACR2A, CREB3L4, CREBBP, CROT, CRYBG3, CSF1, CSF1R, CSF2RA, CSF3R, CSMD2, CTBP2, CTH, CTU2, CUL9, CYB5R3, CYB5R4, CYP17A1, CYP26A1, CYP2R1, DAB1, DBF4, DCLRE1A, DCST1, DCUN1D3, DDIAS, DDR1, DDX20, DDX56, DENND3, DENND4C, DGKH, DHCR24, DHX9, DISP2, DKK3, DLGAP5, DLL1, DMBT1, DMXL1, DNA2, DNAJC5G, DNMT1, DNTTIP2, DOK1, DOP1A, DOP1B, DPH2, DPH7, DPP10, DPP7, DPY19L1, DRC1, DRC11, DSC2, DSC3, DSEL, DSG2, DUSP16, DYSF, E2F7, E2F8, ECD, EDC4, EDN3, EFCAB6, EHHADH, EIF4ENIF1, ELF4, ELL2, ELOVL4, EMILIN2, ENGASE, ENOPH1, ENPP3, EP300, EPAS1, EPB42, ERCC6, ERCC6L, ERI2, ERMARD, ERP27, ESAM, ESYT2, ETAA1, ETS2, ETV2, EVC2, EVPL, EXO1, F2RL1, F5, F8, FAAP24, FAM114A1, FAM120B, FAM171A2, FAM184B, FAM20C, FAM89B, FANCG, FAR2, FASTKD4, FBF1, FBH1, FBLIM1, FBXO31, FBXO42, FDPS, FERMT1, FEZF2, FGA, FGB, FGD6, FHIP1A, FHIP2A, FHIP2B, FKBP6, FLVCR1, FN3K, FREM2, FSCN2, FTSJ3, FURIN, FYCO1, GAA, GAB3, GABRG1, GAK, GAL3ST4, GALNT15, GALNT5, GAPDHS, GARIN2, GAS2L2, GCM2, GCNT1, GDA, GEN1, GET4, GGNBP2, GJA4, GK5, GLDC, GLMN, GLTPD2, GMIP, GOLGB1, GORASP1, GPA33, GPAA1, GPALPP1, GPATCH1, GPATCH8, GPLD1, GPR15, GPR156, GPR171, GPR183, GPRASP2, GPRIN1, GRAMD1C, GRB7, GSTCD, GTPBP3, GTSE1, GUCA2B, GYS1, HABP2, HACD3, HASPIN, HAUS5, HCAR1, HCN3, HDHD3, HEATR9, HECW1, HEPHL1, HGSNAT, HIVEP2, HMGXB4, HOGA1, HORMAD2, HSD17B13, HSD17B8, HSPA14, HTT, HYAL4, ICA1L, ICAM2, IFIH1, IGF2R, IGSF1, IGSF8, IHO1, IL17RC, IL22RA1, IL22RA2, ILKAP, INHBC, INO80, INPP4B, INPP5E, INPP5J, INTU, IQCH, IQCN, IRF6, ISG20L2, ISM2, ITFG1, ITGB6, ITIH4, ITPK1, JAML, JCAD, JHY, JMJD4, KANK1, KANSL2, KARS1, KATNIP, KCNA10, KCND3, KCNK5, KCTD19, KDM4C, KDM8, KIAA0319L, KIAA0586, KIAA0753, KIAA1328, KIAA1614, KIAA1671, KITLG, KLC2, KLF1, KLF11, KLHDC3, KLHDC4, KMT2C, KMT2E, KRT14, KRT19, KRT36, KRT84, L2HGDH, L3MBTL3, LAMA1, LAMA3, LAMC3, LARP1B, LATS1, LAYN, LCMT2, LCT, LDLRAD1, LEP, LEPR, LGALS12, LGALS3BP, LIG3, LINS1, LLGL1, LMTK2, LPIN1, LPO, LRP4, LRRC18, LRRC3, LRRC3C, LRRC56, LRRC63, LRRC66, LRRCC1, LRRK2, LSG1, LTBP1, LTF, LVRN, MAGI1, MAK, MAML2, MAN1A1, MAN2C1, MANSC1, MAP1B, MARF1, MAST1, MAST4, MATN4, MBOAT2, MC2R, MCCC1, MCF2L, MCM3AP, MCM9, ME3, MECR, MED9, MEGF6, MELK, MERTK, METTL26, MFAP3, MFHAS1, MGA, MGARP, MGAT4A, MIB2, MICU2, MIGA1, MITD1, MKI67, MLH3, MMP28, MNMIP1, MOK, MORC3, MPDZ, MPHOSPH6, MPHOSPH9, MPL, MPO, MPPE1, MROH2B, MRPL15, MRPS30, MRPS31, MRTFB, MSH3, MST1, MST1R, MTBP, MTRR, MTUS2, MYBBP1A, MYBPC2, MYBPC3, MYCL, MYCT1, MYO16, MYO18B, MYO1C, MYO1H, MYO5C, MYO9A, MYOCD, MYOF, MYOT, MYOZ1, MYOZ3, MYRF, NAP1L4, NAPEPLD, NARF, NASP, NAV3, NBEAL1, NCAPH, NCBP3, NCKAP5, NDRG1, NEK4, NEMP2, NFATC2IP, NFX1, NIBAN1, NLRC3, NLRC5, NLRP3, NME8, NMUR2, NOD2, NOL11, NOTCH3, NOXO1, NPHP4, NPR1, NPVF, NQO2, NRDE2, NSD3, NSUN2, NTN5, NUB1, NUP133, NUP210, NUP210L, NUP88, NUTM1, ODF2L, OGFR, OIP5, OIT3, OLFM4, ORC6, OS9, OSBPL7, OSGIN1, OSMR, OTOP1, OTUD3, OXR1, PACS2, PADI1, PADI4, PAH, PARD6B, PARP2, PBXIP1, PCARE, PCDH12, PDCD11, PDCD1LG2, PDCD6IP, PDE3B, PDE4A, PEAK1, PEBP4, PER1, PEX1, PEX14, PGCKA1, PGLYRP2, PHKG1, PHLDB2, PHLPP2, PHOSPHO2, PHRF1, PIGG, PIGV, PIK3C2G, PITHD1, PKD1, PKHD1, PKLR, PLA2G10, PLA2G4D, PLA2R1, PLB1, PLBD1, PLCD4, PLCH1, PLEKHA8, PLEKHG1, PLEKHG2, PLEKHG4, PLIN5, PM20D1, PMFBP1, PMPCA, PMS1, PMVK, POC1B, POLA2, POLL, POLN, POP1, POU2AF2, PPM1E, PPM1F, PPOX, PPP1R10, PPP1R13B, PPP1R26, PPRC1, PPWD1, PRCP, PRDM1, PRODH2, PROS1, PRRT3, PRSS27, PRUNE2, PSIP1, PSMG3, PTK2, PTPN6, PTPRB, PTPRN, PTPRZ1, PTX3, PUS10, PXMP4, QPCT, QRSL1, RALGAPA2, RASGEF1A, RASGEF1C, RB1CC1, RBKS, RBL2, RBM44, RDH12, RECK, RELCH, RELN, RESF1, RETREG2, REXO1, REXO2, RFFL, RFWD3, RFX7, RGR, RGS3, RHEBL1, RIF1, RIN1, RINL, RMP64, RNF151, RNF157, RNF17, RNF215, RNF32, RORC, ROS1, RPGR, RPGRIP1L, RPUSD3, RPUSD4, RRP1B, RSF1, RSPH6A, RSRP1, RTL9, RUSC2, RUSF1, SCAF11, SCAPER, SCCPDH, SCLT1, SCML2, SCN10A, SCN11A, SCO1, SCPEP1, SDC1, SDF4, SDK1, SEC16A, SEC16B, SEMA4B, SEMA7A, SENP6, SERPINF1, SERPINI2, SETD7, SETX, SFTPB, SFTPC, SGPP1, SGSM2, SH3D19, SHD, SHTN1, SIGLEC15, SIRAL2, SKIC3, SKOR1, SLA2, SLC13A2, SLC13A3, SLC18A1, SLC22A14, SLC25A28, SLC35E4, SLC38A10, SLC39A12, SLC39A4, SLC3A1, SLC41A3, SLC44A4, SLC51A, SLC5A8, SLC7A1, SLCO1C1, SLIT1, SMARCA5, SMOC1, SMYD1, SMYD5, SNX11, SORBS3, SPART, SPATA6L, SPDL1, SPRTN, SPTA1, SPTY2D1, SRFBP1, SSH2, ST6GALNAC2, STAP2, STEAP4, STK10, STK33, STK36, STPG1, STX3, STYK1, STYXL1, STYXL2, SUCO, SWT1, SYCP2, SYDE2, SYNC, SYNE3, SYT16, SYTL1, SZT2, TACC2, TARBP1, TARS1, TASOR, TBC1D17, TBC1D2, TBC1D30, TBC1D31, TBCCD1, TCL1A, TCOF1, TCTN3, TDG, TDRD1, TDRD7, TDRD9, TEDC1, TELO2, TEP1, TERF2, TEX11, TEX28, TFRC, TG, THADA, THBD, THEMIS, THEMIS2, THNSL2, THSD1, TICRR, TIFA, TIGD5, TIMELESS, TIMM29, TJAP1, TJP3, TLR3, TM7SF2, TM9SF4, TMEM116, TMEM175, TMEM218, TMEM219, TMEM41B, TMEM52B, TMEM81, TMEM97, TMPRSS15, TMPRSS7, TMPRSS9, TNC, TNF, TNFRSF1A, TNFRSF1B, TNRC18, TNS4, TOMM34, TONSL, TOPAZ1, TOPBP1, TOR1AIP1, TP53BP1, TRAK2, TRANK1, TRARG1, TRIM45, TRIM67, TRIO, TRMT1, TRMT61A, TROAP, TRPM6, TRPS1, TRPV4, TSC22D2, TSEN54, TSGA10IP, TSLIG3C, TTC17, TTC21A, TTC21B, TTC3, TTC8, TTF1, TTI1, TTI2, TUBGCP2, TUBGCP3, TUBGCP4, TUBGCP6, TUT7, TXNDC11, TYK2, TYRO3, UACA, UBA7, UBASH3A, UBN1, UBXN10, UMODL1, UPK3B, URB1, USP1, USP36, USP42, USP43, VCF1, VGF, VIL1, VIPR1, VPS50, VWA5B2, VWF, WARS1, WDFY4, WDHD1, WDR27, WDR73, WDR76, WDR90, WDR97, WEE2, WNK3, WNK4, WRAP53, WRN, WWC1, XDH, XKR4, XPNPEP3, XRCC5, XYLT1, ZBTB24, ZBTB40, ZC3H12C, ZC3H14, ZC3H3, ZDHHC4, ZG16, ZHX3, ZMYM3, ZNF202, ZNF217, ZNF23, ZNF280D, ZNF318, ZNF408, ZNF451, ZNF503, ZNF518A, ZNF541, ZNF593, ZNF689, ZNF692, ZNF710, ZNF76, ZNF839, ZNFX1, ZSWIM2, ZSWIM3
Column: mmc10.xlsx-Table_S9-Unnamed_42

Genes (995): A2M, ABCA5, ABHD16B, ABL1, ACAD10, ACAD9, ACADVL, ACBD4, ACD, ACOT6, ACOT8, ACP1, ACP3, ACSF3, ACSL5, ACSS2, ACTL10, ADAD2, ADAM10, ADAM32, ADAMTS12, ADAMTS14, ADAMTS4, ADAMTS9, ADAR, ADAT1, ADCY6, ADGRD1, ADGRE1, ADGRF5, ADGRG2, ADGRG3, ADGRG6, ADGRL4, ADIPOR2, ADNP2, ADPRHL1, ADPRM, AEN, AFM, AGMO, AGRN, AIRE, AK9, AKAP11, AKAP13, AKAP9, ALDH16A1, ALOX5AP, ALPK1, ALPK2, ANAPC1, ANGEL1, ANK1, ANKEF1, ANKLE2, ANKRD12, ANKRD39, ANPEP, AOAH, AP3B2, AP4E1, APLNR, APOB, APOBEC1, AQP11, ARHGAP22, ARHGAP23, ARHGAP27, ARHGAP29, ARHGAP31, ARHGAP35, ARHGEF10, ARHGEF11, ARHGEF26, ASB16, ASB9, ASGR2, ASXL3, ATF4, ATF7IP, ATF7IP2, ATG13, ATG2B, ATG4B, ATIC, ATM, ATP10B, ATP13A4, ATP6V0A2, ATP6V1C2, AURKAIP1, AWAT2, AXIN1, BAZ1B, BBS10, BCL9L, BCLAF3, BCO1, BCOR, BCR, BDP1, BEND7, BEST2, BIN2, BLTP3A, BMS1, BOD1L1, BPI, BRD10, BSN, BSND, BTNL9, C10orf71, C10orf90, C16orf46, C1QTNF6, C1orf116, C1orf198, C20orf96, C2CD3, C4BPA, C4orf46, C5, C5orf15, C6orf163, C6orf58, C8B, C9orf43, CABYR, CACNA1F, CACNA1I, CALD1, CALY, CAMSAP1, CAPRIN2, CARNS1, CASKIN2, CASP8AP2, CASR, CASS4, CASZ1, CATSPERD, CC2D1A, CCDC102A, CCDC107, CCDC110, CCDC14, CCDC154, CCDC191, CCDC39, CCDC80, CCDC82, CCDC88B, CCK, CCNK, CCP110, CCR7, CD38, CD48, CDC25B, CDC42BPG, CDC45, CDCA7L, CDH1, CDH17, CDHR2, CDK6, CDON, CENPE, CENPU, CEP120, CEP126, CEP131, CEP164, CEP290, CEP55, CEP63, CERS4, CFAP251, CFAP65, CFAP95, CHAF1B, CHD3, CHD6, CHGB, CHTF18, CIC, CIMAP1B, CIP2A, CIZ1, CKAP2L, CKAP5, CKMT2, CLEC3B, CLEC4F, CLGN, CLRN3, CNGA1, CNGA2, CNGB1, CNOT12, CNTLN, CNTNAP4, CNTRL, COL10A1, COL13A1, COL15A1, COL27A1, COL4A2, COL4A4, COL4A6, COL5A2, COL6A6, COL9A1, COQ3, CPA1, CPB1, CRACR2A, CREB3L4, CREBBP, CROT, CRYBG3, CSF1, CSF1R, CSF2RA, CSF3R, CSMD2, CTBP2, CTH, CTU2, CUL9, CYB5R3, CYB5R4, CYP17A1, CYP26A1, CYP2R1, DAB1, DBF4, DCLRE1A, DCST1, DCUN1D3, DDIAS, DDR1, DDX20, DDX56, DENND3, DENND4C, DGKH, DHCR24, DHX9, DISP2, DKK3, DLGAP5, DLL1, DMBT1, DMXL1, DNA2, DNAJC5G, DNMT1, DNTTIP2, DOK1, DOP1A, DOP1B, DPH2, DPH7, DPP10, DPP7, DPY19L1, DRC1, DRC11, DSC2, DSC3, DSEL, DSG2, DUSP16, DYSF, E2F7, E2F8, ECD, EDC4, EDN3, EFCAB6, EHHADH, EIF4ENIF1, ELF4, ELL2, ELOVL4, EMILIN2, ENGASE, ENOPH1, ENPP3, EP300, EPAS1, EPB42, ERCC6, ERCC6L, ERI2, ERMARD, ERP27, ESAM, ESYT2, ETAA1, ETS2, ETV2, EVC2, EVPL, EXO1, F2RL1, F5, F8, FAAP24, FAM114A1, FAM120B, FAM171A2, FAM184B, FAM20C, FAM89B, FANCG, FAR2, FASTKD4, FBF1, FBH1, FBLIM1, FBXO31, FBXO42, FDPS, FERMT1, FEZF2, FGA, FGB, FGD6, FHIP1A, FHIP2A, FHIP2B, FKBP6, FLVCR1, FN3K, FREM2, FSCN2, FTSJ3, FURIN, FYCO1, GAA, GAB3, GABRG1, GAK, GAL3ST4, GALNT15, GALNT5, GAPDHS, GARIN2, GAS2L2, GCM2, GCNT1, GDA, GEN1, GET4, GGNBP2, GJA4, GK5, GLDC, GLMN, GLTPD2, GMIP, GOLGB1, GORASP1, GPA33, GPAA1, GPALPP1, GPATCH1, GPATCH8, GPLD1, GPR15, GPR156, GPR171, GPR183, GPRASP2, GPRIN1, GRAMD1C, GRB7, GSTCD, GTPBP3, GTSE1, GUCA2B, GYS1, HABP2, HACD3, HASPIN, HAUS5, HCAR1, HCN3, HDHD3, HEATR9, HECW1, HEPHL1, HGSNAT, HIVEP2, HMGXB4, HOGA1, HORMAD2, HSD17B13, HSD17B8, HSPA14, HTT, HYAL4, ICA1L, ICAM2, IFIH1, IGF2R, IGSF1, IGSF8, IHO1, IL17RC, IL22RA1, IL22RA2, ILKAP, INHBC, INO80, INPP4B, INPP5E, INPP5J, INTU, IQCH, IQCN, IRF6, ISG20L2, ISM2, ITFG1, ITGB6, ITIH4, ITPK1, JAML, JCAD, JHY, JMJD4, KANK1, KANSL2, KARS1, KATNIP, KCNA10, KCND3, KCNK5, KCTD19, KDM4C, KDM8, KIAA0319L, KIAA0586, KIAA0753, KIAA1328, KIAA1614, KIAA1671, KITLG, KLC2, KLF1, KLF11, KLHDC3, KLHDC4, KMT2C, KMT2E, KRT14, KRT19, KRT36, KRT84, L2HGDH, L3MBTL3, LAMA1, LAMA3, LAMC3, LARP1B, LATS1, LAYN, LCMT2, LCT, LDLRAD1, LEP, LEPR, LGALS12, LGALS3BP, LIG3, LINS1, LLGL1, LMTK2, LPIN1, LPO, LRP4, LRRC18, LRRC3, LRRC3C, LRRC56, LRRC63, LRRC66, LRRCC1, LRRK2, LSG1, LTBP1, LTF, LVRN, MAGI1, MAK, MAML2, MAN1A1, MAN2C1, MANSC1, MAP1B, MARF1, MAST1, MAST4, MATN4, MBOAT2, MC2R, MCCC1, MCF2L, MCM3AP, MCM9, ME3, MECR, MED9, MEGF6, MELK, MERTK, METTL26, MFAP3, MFHAS1, MGA, MGARP, MGAT4A, MIB2, MICU2, MIGA1, MITD1, MKI67, MLH3, MMP28, MNMIP1, MOK, MORC3, MPDZ, MPHOSPH6, MPHOSPH9, MPL, MPO, MPPE1, MROH2B, MRPL15, MRPS30, MRPS31, MRTFB, MSH3, MST1, MST1R, MTBP, MTRR, MTUS2, MYBBP1A, MYBPC2, MYBPC3, MYCL, MYCT1, MYO16, MYO18B, MYO1C, MYO1H, MYO5C, MYO9A, MYOCD, MYOF, MYOT, MYOZ1, MYOZ3, MYRF, NAP1L4, NAPEPLD, NARF, NASP, NAV3, NBEAL1, NCAPH, NCBP3, NCKAP5, NDRG1, NEK4, NEMP2, NFATC2IP, NFX1, NIBAN1, NLRC3, NLRC5, NLRP3, NME8, NMUR2, NOD2, NOL11, NOTCH3, NOXO1, NPEPL1, NPHP4, NPR1, NPVF, NQO2, NRDE2, NSD3, NSUN2, NTN5, NUB1, NUP133, NUP210, NUP210L, NUP88, NUTM1, ODF2L, OGFR, OIP5, OIT3, OLFM4, ORC6, OS9, OSBPL7, OSGIN1, OSMR, OTOP1, OTUD3, OXR1, PACS2, PADI1, PADI4, PAH, PARD6B, PARP2, PBXIP1, PCARE, PCDH12, PDCD11, PDCD1LG2, PDCD6IP, PDE3B, PDE4A, PEAK1, PEBP4, PER1, PEX1, PEX14, PGCKA1, PGLYRP2, PHKG1, PHLDB2, PHLPP2, PHOSPHO2, PHRF1, PIGG, PIGV, PIK3C2G, PITHD1, PKD1, PKHD1, PKLR, PLA2G10, PLA2G4D, PLA2R1, PLB1, PLBD1, PLCD4, PLCH1, PLEKHA8, PLEKHG1, PLEKHG2, PLEKHG4, PLIN5, PM20D1, PMFBP1, PMPCA, PMS1, PMVK, POC1B, POLA2, POLL, POLN, POP1, POU2AF2, PPM1E, PPM1F, PPOX, PPP1R10, PPP1R13B, PPP1R26, PPRC1, PPWD1, PRCP, PRDM1, PRODH2, PROS1, PRRC2B, PRRT3, PRSS27, PRUNE2, PSIP1, PSMG3, PTK2, PTPN6, PTPRB, PTPRN, PTPRZ1, PTX3, PUS10, PXMP4, QPCT, QRSL1, RALGAPA2, RASGEF1A, RASGEF1C, RB1CC1, RBKS, RBL2, RBM44, RDH12, RECK, RELCH, RELN, RESF1, RETREG2, REXO1, REXO2, RFFL, RFWD3, RFX7, RGR, RGS3, RHEBL1, RIF1, RIN1, RINL, RMP64, RNF151, RNF157, RNF17, RNF215, RNF32, RORC, ROS1, RPGR, RPGRIP1L, RPUSD3, RPUSD4, RRP1B, RSF1, RSPH6A, RSRP1, RTL9, RUSC2, RUSF1, SCAF11, SCAPER, SCCPDH, SCLT1, SCML2, SCN10A, SCN11A, SCO1, SCPEP1, SDC1, SDF4, SDK1, SEC16A, SEC16B, SEMA4B, SEMA7A, SENP6, SERPINF1, SERPINI2, SETD7, SETX, SFTPB, SFTPC, SGPP1, SGSM2, SH3D19, SHD, SHTN1, SIGLEC15, SIRAL2, SKIC3, SKOR1, SLA2, SLC13A2, SLC13A3, SLC18A1, SLC22A14, SLC25A28, SLC35E4, SLC38A10, SLC39A12, SLC39A4, SLC3A1, SLC41A3, SLC44A4, SLC51A, SLC5A8, SLC7A1, SLCO1C1, SLIT1, SMARCA5, SMOC1, SMYD1, SMYD5, SNX11, SORBS3, SPART, SPATA6L, SPDL1, SPRTN, SPTA1, SPTY2D1, SRFBP1, SSH2, ST6GALNAC2, STAP2, STEAP4, STK10, STK33, STK36, STPG1, STX3, STYK1, STYXL1, SUCO, SWT1, SYCP2, SYDE2, SYNC, SYNE3, SYT16, SYTL1, SZT2, TACC2, TARBP1, TARS1, TASOR, TBC1D17, TBC1D2, TBC1D30, TBC1D31, TBC1D7, TBCCD1, TCL1A, TCOF1, TCTN3, TDG, TDRD1, TDRD7, TDRD9, TEDC1, TELO2, TEP1, TERF2, TEX11, TEX28, TFRC, TG, THADA, THBD, THEMIS, THEMIS2, THNSL2, THSD1, TICRR, TIFA, TIGD5, TIMELESS, TIMM29, TJAP1, TJP3, TLR3, TM7SF2, TM9SF4, TMEM116, TMEM175, TMEM218, TMEM219, TMEM41B, TMEM52B, TMEM81, TMEM97, TMPRSS15, TMPRSS7, TMPRSS9, TNC, TNF, TNFRSF1A, TNFRSF1B, TNRC18, TNS4, TOMM34, TONSL, TOPAZ1, TOPBP1, TOR1AIP1, TP53BP1, TRAK2, TRANK1, TRARG1, TRIM45, TRIM67, TRIO, TRMT1, TRMT61A, TROAP, TRPM6, TRPS1, TRPV4, TSC22D2, TSEN54, TSGA10IP, TSLIG3C, TTC17, TTC21A, TTC21B, TTC3, TTC8, TTF1, TTI1, TTI2, TUBGCP2, TUBGCP3, TUBGCP4, TUBGCP6, TUT7, TXNDC11, TYK2, TYRO3, UACA, UBA7, UBASH3A, UBN1, UBXN10, UMODL1, UPK3B, URB1, USP1, USP36, USP42, USP43, VCF1, VGF, VIL1, VIPR1, VPS50, VWA5B2, VWF, WARS1, WDFY4, WDHD1, WDR27, WDR73, WDR76, WDR90, WDR97, WEE2, WNK3, WNK4, WRAP53, WRN, WWC1, XDH, XKR4, XPNPEP3, XRCC5, XYLT1, ZBTB24, ZBTB40, ZC3H12C, ZC3H14, ZC3H3, ZDHHC4, ZG16, ZHX3, ZMYM3, ZNF202, ZNF217, ZNF23, ZNF280D, ZNF318, ZNF408, ZNF451, ZNF503, ZNF518A, ZNF541, ZNF593, ZNF689, ZNF692, ZNF710, ZNF76, ZNF839, ZNFX1, ZSWIM2, ZSWIM3
Column: mmc10.xlsx-Table_S9-Unnamed_43

Paper: PMC8980745 (part 13 of 35)
